Paper: PMC11590995
Gene lists read by software from the paper's tables and supplementary files (Rummagene). Names were converted to human gene symbols, whatever the organism studied; row order is not kept.

Column: animals-14-03200.nxml-Table_1-Families
Genes (5): C2 C3 C4A C5 C6
